Paper: PMC7785973
Source: Rummagene, which extracts columns of genes from supplementary tables. Genes are given as human symbols even where the study used another organism, and not in the table's order.

Column: fvets-07-602419.nxml--Gene
Caption: glutathione reductase (GSR) were determined by real-time PCR. The primers used in this study (**Table 1**)  Gene-specific primers used for the analysis of my chicken cardiac myocytes gene expressionCATSOD1SOD2GPX1GPX7GSSGCLCGCLMGSRNrf2GAPDH
Genes (10): CAT, GAPDH, GCLC, GCLM, GPX1, GPX7, GSR, GSS, SOD1, SOD2
